Paper: PMC5840369
Source: Rummagene, which extracts columns of genes from supplementary tables. Genes are given as human symbols even where the study used another organism, and not in the table's order.

Column: 41467_2018_3206_MOESM6_ESM.xlsx-Supp_Data_3-Unnamed_8
Caption: directional positive or stabilizing selection for a total of 45 regions in sheep and **3**  Supplementary Data 3
Genes (57): ADAMTSL1 ADCY10 ASB4 BCO2 BRIP1 CCR7 CLDN14 COG5 CRYL1 CYP2C19 DUSP22 EXOC2 FAM20C FBXO39 GBP5 GLI3 GMDS HAO1 HAO2 HAS2 HBE1 HBM HERC5 HERC6 HMGA2 ICAM1 IFITM5 JARID2 KITLG KNTC1 LHX2 LRRC38 LUC7L MTMR7 NBEA NEIL1 NF1 NKX2-1 POP1 RNF213 RNF24 SELE SKA3 SLA SLAMF1 SLAMF7 SLAMF8 SLC12A7 SLC25A46 SLC34A2 SOCS2 SPAG17 STIM1 SUPT3H TM4SF18 TRIP13 UBAC2

Column: 41467_2018_3206_MOESM4_ESM.xlsx-Supp_Data_1-Unnamed_1
Caption: and 23 million single nucleotide polymorphisms (SNPs) in Ovis and Capra, respectively (Supplementary Note **1**)  Supplementary Data 1
Genes (241): AARS2 ABCB11 ABCC1 ACOX1 ADAMTSL2 ADGRF1 ADO ADORA2A AGTPBP1 AHDC1 ALG6 ANKRD13B ANKRD39 ANKRD40 ANXA13 AP5B1 APLP1 ARHGEF15 ARL13B ASIC1 ATP10D ATP6V0A2 ATP8A2 ATXN1L BDP1 BEND3 BHMT2 BRD4 BRD7 BRIP1 BTBD18 C11orf87 C1QTNF5 C3orf49 CALCR CALD1 CARD14 CCDC39 CCDC92 CD86 CEP290 CFLAR COL2A1 COL6A3 CRIM1 CRYBG2 CYB561A3 CYP27C1 CYP4X1 CYSLTR2 CYTH4 DCDC2B DDR2 DDX52 DHX34 DLGAP2 DLX5 DMAC2L DNAH2 DNAJB6 DNHD1 DOCK8 DPP4 EIF2AK3 ELAPOR1 ENAH ENKD1 EPHB4 EPS15L1 ERBB4 EXOSC8 FAABTP FAM174C FBN1 FBXL3 FBXW2 FCRLB FCSK FGD6 FILIP1L FLNB FLT4 FNBP4 FRA10AC1 FRMD5 GCKR GEMIN5 GGA1 GNE GPAT4 GPATCH8 GRTP1 H1-10 HEPHL1 HSPA4 IDUA IFT46 IL37 ITGAD ITGB7 KCNU1 KIAA1549 KIFC3 KITLG KLHDC3 KLHL29 KLHL30 KMT2C KPLCE LAMA1 LAP3 LDLRAD1 LIFR LMBRD2 LOXHD1 LPA LRRN4 LTF MADD MBOAT4 MCL1 MED16 MEGF8 MGAT4C MIEN1 MOXD1 MPL MRPL38 MTMR6 MTMR9 MYH7B MYO19 MYPN NCAN NCKAP5L NCOR1 NLRP12 NOBOX NSD2 NYNRIN ODF2 OXA1L OXTR PARP9 PATL2 PCSK7 PDCD11 PDHX PHLDB2 PIK3R6 PIM1 PLPPR1 PNPLA8 PP2D1 PPP2R3A PRODH2 PRRC2B PTCD2 PTCH1 RAB5A RASGRP2 RASIP1 RASSF5 RB1 RBM6 RC3H1 RNF38 ROR1 RPIA RRH RRP8 RTKN RXFP2 SACS SELENBP1 SERPINA12 SERPINE2 SETD2 SIK3 SIRAL2 SIX3 SLC12A1 SLC25A47 SLC30A10 SLC32A1 SLC36A4 SLC41A3 SMARCA5 SMARCC1 SMOX SNTN SPTB STARD9 STK31 STRIP2 SVOPL SYNE1 SYNJ2 TBC1D21 TBKBP1 TENM2 TET1 THADA TM7SF3 TMC6 TMCO6 TMEM120B TMEM144 TMTC4 TMUB2 TNFRSF8 TNKS2 TNPO3 TNS2 TOGARAM2 TRIO TRMT1L TRPA1 TSEN34 TSKS TTC23L TTC4 UBAP2 UBE2J1 UCHL1 USP20 UTRN VCPIP1 VLDLR VPS13A WDR1 WDR91 WEE2 WNT8A YJU2B ZAN ZCWPW2 ZDBF2 ZNF639 ZNF660 ZSCAN10
